Gene lists read by software from the paper's tables and supplementary files (Rummagene). Names were converted to human gene symbols, whatever the organism studied; row order is not kept.

Genes (6): B2M, GAPDH, GUSB, STS, SULT1A1, UBC
Column: v1.xml-TABLE_1-Gene

Paper: PMC3578057
